Paper: PMC6356228
Gene lists read by software from the paper's tables and supplementary files (Rummagene). Names were converted to human gene symbols, whatever the organism studied; row order is not kept.

Column: nutrients-11-00030.nxml--Dimensions_of_Motivational_Climate; nutrients-11-00030.nxml--Level_of_Adherence_to_MD_According_to_Motivational_Climate; nutrients-11-00030.nxml--Relationship_between_Variables
Caption: **Table 4**  Structural equation model: multi-group analysis according to countryEstimationsWeights and standardized regression weights of students from SpainCLEIIRPMURMRMDECWeights and standardized regression weights of students from Romania
Genes (6): INSR, NR3C2, PRB1, QPCT, SERPINB1, UCN2
